Gene lists read by software from the paper's tables and supplementary files (Rummagene). Names were converted to human gene symbols, whatever the organism studied; row order is not kept.

Genes (43): ALDOA, CALML3, CALML5, CASP14, CCDC112, CHD3, DSG1, DSP, ENO1, FABP5, GAPDH, H1-5, H4C1, HSPB1, IDE, IL1RN, JUP, KCNG2, KIF23, KRT6B, LGALS7, LMNA, MIS12, NCCRP1, OCRL, PKM, PKP1, POF1B, PPIA, PRMT9, PRSS3, R3HCC1L, S100A8, S100A9, SERPINB3, SERPINB4, SFN, TGM1, TGM3, TUBA4A, TYMP, VIM, YWHAZ
Column: ijms-20-04518-s001.xlsx-R0_group-Gene_names
Caption: Click here for additional data file

Genes (20): KRT1, KRT10, KRT13, KRT14, KRT16, KRT19, KRT2, KRT31, KRT32, KRT35, KRT36, KRT5, KRT6B, KRT72, KRT75, KRT78, KRT8, KRT82, KRT85, KRT9
Column: ijms-20-04518-s001.xlsx-Keratins-Gene_names
Caption: Click here for additional data file

Paper: PMC6770753
